Paper: PMC12562224
Source: Rummagene, which extracts columns of genes from supplementary tables. Genes are given as human symbols even where the study used another organism, and not in the table's order.

Column: biomedicines-13-02444.nxml-Table_4-Gene
Genes (18): BTNL2, CLEC16A, ERBB3, FADS2, FASLG, IL21, IL2RA, JAZF1, MAPT, NOTCH2, PTPN22, RAD51B, SLC1A2, STAT4, SUOX, TAGAP, TYK2, UBASH3A

Column: biomedicines-13-02444.nxml-Table_2-Gene
Genes (27): ABCB5, AFF3, AKAP11, CCDC88B, CFTR, CTSB, FARP2, FLI1, ICOSLG, IL2RA, IL6R, INS, IRF4, ITGB7, NR4A3, NRP1, PGM1, PRR15L, PTGER4, PTPN22, RGS1, RNLS, RPAP2, SH2B3, TATDN3, TNFAIP3, UMOD

Column: biomedicines-13-02444.nxml-Table_6-Cytokine
Genes (8): HGF, IL10, IL13, IL17A, IL1B, IL2, IL4, IL6
